Paper: PMC11166667
Source: Rummagene, which extracts columns of genes from supplementary tables. Genes are given as human symbols even where the study used another organism, and not in the table's order.

Column: 41467_2024_49008_MOESM1_ESM.pdf-0-Gene; 41467_2024_49008_MOESM9_ESM.xlsx-Fig_1b-Fig_1b
Genes (7): ALDH1A1 ALDH3A1 B3GNT7 CHST6 COL8A2 KERA LUM
